Paper: PMC11941634
Source: Rummagene, which extracts columns of genes from supplementary tables. Genes are given as human symbols even where the study used another organism, and not in the table's order.

Column: foods-14-01028.nxml-Table_4-Treatment; foods-14-01028.nxml-Table_5-Treatment
Genes (7): C2, PSMD1, RPS16, RPS17, RPS18, RPS19, RPS21
